Paper: PMC12376677
Gene lists read by software from the paper's tables and supplementary files (Rummagene). Names were converted to human gene symbols, whatever the organism studied; row order is not kept.

Column: ADVS-12-e05963-s001.docx-3-Name
Genes (5): ADAMTS2 DHX36 DSG1 MPRIP PIWIL3

Column: ADVS-12-e05963-s003.pdf-10-Unnamed_0
Genes (5): PIAS1 SAE1 SUMO2 UBA2 UBE2I
